Source: Rummagene, which extracts columns of genes from supplementary tables. Genes are given as human symbols even where the study used another organism, and not in the table's order.

Genes (8): CTLA4 ROS1 RET MET EGFR ALK KRAS BRAF
Column: main.nxml--Oncogene
Caption: include EGFR, KRAS, BRAF, HER2/MEK, RET, ROS1, hepatocyte growth factor receptor (HGFR/MET), and ALK.218,219 **Table 4**  FDA-approved drugs used in targetable therapies against major oncogenes in lung ADC and their notable resistance patternsEGFRALKROS1BRAFRETKRASHER 2METPD1-PDL1CTLA4

Paper: PMC10308181
